Paper: PMC10117685
Gene lists read by software from the paper's tables and supplementary files (Rummagene). Names were converted to human gene symbols, whatever the organism studied; row order is not kept.

Column: Table1.XLSX-exome_DDR-gene
Caption: Click here for additional data file
Genes (62): ALKBH3, APEX2, APLF, ATM, ATRX, BARD1, BRCA1, BRCA2, BRIP1, CHEK2, DCLRE1A, DCLRE1C, DNA2, ERCC1, ERCC3, ERCC4, ERCC6, EXO1, FANCB, FANCF, FANCI, FANCM, GTF2H1, HERC2, HFM1, HLTF, MLH1, MLH3, MNAT1, MSH2, MSH3, NEIL3, OGG1, PARP3, PER1, PMS1, PMS2, POLD3, POLE, POLE4, POLG, POLI, POLK, POLQ, PRIMPOL, PRKDC, RAD50, RAD51B, RAD51D, RAD54B, RECQL5, REV3L, RIF1, RPA4, SETMAR, SLX4, SMC6, TDG, TOP3A, TP53, TP53BP1, XRCC1

Column: Table1.XLSX-exome_ONC-gene
Caption: Click here for additional data file
Genes (85): ABL1, ACVR1, AFDN, AFF3, ALK, AR, ARAF, ATP1A1, BCL6, BIRC6, BRD3, BRD4, BTK, CACNA1D, CALR, CHST11, CIC, CREBBP, CSF1R, CSF3R, DDR2, DDX6, DNMT1, ESR1, ETV1, ETV5, EZH2, FCRL4, FGFR1, FOXL2, FOXP1, GATA1, GNAS, HIP1, HOXC11, HOXC13, HOXD11, IKBKB, IL7R, IRS4, JAK1, JAK3, KAT6A, KDM6A, KMT2A, KMT2D, MACC1, MALT1, MAML2, MAP3K1, MAP3K13, MECOM, MLLT10, MN1, MTOR, NOTCH1, NPM1, NRAS, NTRK1, NTRK3, PDCD1LG2, PIK3CA, PIK3R2, POLQ, PPP2R1A, PSIP1, RAF1, RAP1GDS1, SALL4, SF3B1, SMO, SND1, SRSF3, TCF3, TET1, TNC, TP53, TP63, TRIM24, TRRAP, UBR5, WAS, XPO1, ZEB1, ZNF521

Column: Table1.XLSX-exome_TSG-gene
Caption: Click here for additional data file
Genes (115): ACVR1B, ACVR2A, AMER1, APC, ARID1A, ARID1B, ARID2, ASXL2, ATM, ATP1A1, ATRX, AXIN2, BARD1, BAZ1A, BRCA1, BRCA2, BRIP1, BTK, BUB1B, CAMTA1, CASP3, CASP9, CBFA2T3, CBFB, CBLB, CCNB1IP1, CCNC, CDH11, CDK12, CDKN2A, CHEK2, CIC, CIITA, CLTC, CLTCL1, CREBBP, DDX3X, DNM2, EIF3E, ELL, EP300, EPS15, ERCC3, ERCC4, ESR1, ETNK1, EZH2, FANCF, FAT1, FAT4, FBXO11, FOXL2, FUS, GATA1, GRIN2A, IRS4, JAK1, KAT6B, KDM5C, KDM6A, KMT2C, KMT2D, KNL1, LZTR1, MAP3K1, MAP3K13, MLH1, MSH2, NCOR2, NF1, NOTCH1, NPM1, NTRK1, PER1, PML, PMS2, POLE, POLG, POLQ, POT1, PPP2R1A, PTCH1, PTEN, PTPN13, PTPRB, PTPRD, RAD51B, RANBP2, ROBO2, RPL10, RPL5, SDHAF2, SETD1B, SETD2, SFRP4, SIRPA, SMAD2, SMARCA4, SPEN, STAG1, TCF3, TET1, TET2, TNFRSF14, TP53, TP63, TPM3, TRIM24, TRIM33, TSC1, TSC2, USP44, ZFHX3, ZMYM3, ZRSR2

Column: Table1.XLSX-upregulated_oncogene-gene
Caption: Click here for additional data file
Genes (81): ABL2, ACKR3, ALK, APOBEC3B, AR, ARAF, BCL11A, BCL2L12, BIRC3, BTK, CARD11, CBLC, CCND1, CCND2, CCND3, CCNE1, CD74, CD79A, CD79B, CDK6, CHD4, CSF3R, CTNNA2, CXCR4, DDB2, DNMT1, ERBB2, ERBB3, ERBB4, ESR1, ETV1, ETV4, ETV5, EZH2, FCGR2B, FGFR3, FOXA1, FOXL2, GLI1, GPC3, HMGA1, HOXC11, HRAS, IDH2, KNSTRN, LCK, LEF1, LMO1, LMO2, MACC1, MAFB, MAP2K2, MAP3K1, MAP3K13, MECOM, MET, MYB, MYCL, NSD2, PDGFB, POLQ, POU5F1, PPP2R1A, PTK6, RAC1, RECQL4, ROS1, RUNX1, SIX1, SIX2, STIL, SYK, TBL1XR1, TEC, TERT, TFEB, TNC, TNFRSF17, TP53, WAS, WT1

Column: Table1.XLSX-downregulted_TSG-gene
Caption: Click here for additional data file
Genes (131): ABI1, AMER1, ARHGEF10L, ARID1A, ARNT, ATM, ATP1A1, AXIN1, AXIN2, B2M, BCL9L, BCOR, BCORL1, BTG1, CASP9, CBFB, CCNB1IP1, CDH11, CDKN1A, CDKN1B, CDKN2C, CHD2, CIC, CLTCL1, CNBP, CNOT3, CREB3L1, CREBBP, CUL3, CYLD, DDX3X, EBF1, EIF3E, ELF4, ELL, EP300, EPAS1, EPS15, ERCC3, FAS, FAT4, FBLN2, FBXO11, FOXL2, FOXO1, FOXO3, FOXO4, FUS, GPC3, ID3, IGF2BP2, IRS4, JAK1, KDM5C, KLF4, KLF6, KMT2D, LATS2, LEPROTL1, LRIG3, MAX, MED12, MSH6, MYH9, NAB2, NCOA4, NCOR2, NDRG1, NFE2L2, NFKB2, NOTCH1, NOTCH2, NPM1, PABPC1, PBRM1, PER1, PHF6, PIK3R1, PML, POLE, POLG, PPARG, PRDM1, PRDM2, PRKAR1A, PTEN, PTK6, PTPN13, PTPRB, PTPRD, PTPRK, QKI, RANBP2, ROBO2, RPL5, RUNX1, RUNX1T1, SBDS, SDHB, SDHD, SETD1B, SFPQ, SFRP4, SIRPA, SMAD3, SMARCB1, SMARCD1, SOCS1, SPEN, SPOP, STAG1, STAT5B, TBX3, TCF3, TENT5C, TGFBR2, TNFAIP3, TNFRSF14, TP53, TRIM24, TSC1, TSC2, VHL, WNK2, WT1, XPC, YWHAE, ZBTB16, ZMYM3, ZNF331, ZNRF3

Column: Table1.XLSX-Most_spliced-Unnamed_1
Caption: Click here for additional data file
Genes (39): ABHD11, ACTN1, ADAM15, ANKRD10, ANKZF1, AUP1, BIN1, C1orf167, CCDC142, CD47, DMKN, EEF1D, EXOC7, FAM228B, FCGRT, IFI27L1, LCN12, LGALS3, LRRC75B, MRPL55, MYL6, NEDD8-MDP1, NNMT, PYM1, RPL37, RPS12, RPS23, RPS24, RPS25, RPS6KB2, SLC50A1, SPAG4, SRP14, SYNE4, TCEA2, TPM1, TSLIG3C, U2AF1L4, WFDC2

Column: Table1.XLSX-Most_spliced-Unnamed_3
Caption: Click here for additional data file
Genes (79): ABHD11, ACAP3, ADGRL2, ANKRD10, ARMCX2, ARPC4-TTLL3, ATXN3, BANF1, BCS1L, CCDC142, CCL4L2, CD22, CDK10, CES4A, CIRBP, CREM, CSAD, CSGALNACT1, DDIT3, DNHD1, DRC12, ECHDC2, EEF1D, ELMOD3, ELOF1, EXD3, FHL2, FLOT1, HDAC6, HMGN1, HPS1, IFT122, INO80E, LUC7L3, MAN2C1, MED15, MPV17, MRPS21, MTX1, MYL6, NDRG2, NLRP1, NME4, NPRL3, NR4A1, OAS1, OFD1, PIGC, POLM, PPOX, PRCD, PTMS, RBM17, RBP1, ROBO3, RPL18, RPL23, RPL29, RPL31, RPL5, RPS19, RPS23, SCFD1, SNCAIP, SPG7, STING1, TAF1C, TCF3, TIMMDC1, TMEM14B, TPT1, TSC2, TUBGCP6, UBA52, UBL5, UCKL1, ULK3, YPEL5, ZNF133

Column: Table1.XLSX-Most_spliced-Unnamed_5
Caption: Click here for additional data file
Genes (70): ABCD4, ABHD12, ACSM1, ACSM3, ACYP2, ADAM15, AK6, AMHR2, ANKMY1, BUD23, CARD19, CCDC24, COA5, CYB5A, ECHDC2, EEF1D, ELOF1, FAM228B, FHL2, GSTP1, HAX1, HDAC10, HEXD, HLA-A, HSD17B6, IFI27L1, LAS1L, LCN12, LGALS3, LST1, LTBP4, MAIP1, MRPL55, MYL6, NMRK1, PDPN, PLA2G5, POLL, POMT1, PPOX, RBP1, RHBG, ROBO3, RPL10A, RPL18, RPL22, RPL3, RPL36A, RPL5, RPL7, RPS24, RPS25, S100A13, SCARB1, SCNN1D, SLC4A3, SLC50A1, SRP14, STAR, STING1, TMEM14B, TMEM91, TPT1, TSEN15, TTLL3, UBA52, VEGFB, VPS28, ZNF133, ZNF7

Column: Table1.XLSX-Most_spliced-Unnamed_7
Caption: Click here for additional data file
Genes (57): ADAM15, ANAPC16, C1orf167, CCDC142, CIB1, CIRBP, COMMD6, DMKN, DRC12, EIF4A2, FAM228B, FASTK, FCGRT, HNRNPA2B1, IFI27L1, IRF3, IZUMO4, KIFC3, LCN12, LETMD1, METTL26, MRNIP, MRPL55, MTMR2, MYL6, MYL6B, NME4, NNMT, RACK1, RNF181, RPAIN, RPL13A, RPL17-C18orf32, RPL18, RPL3, RPL30, RPL36A, RPL5, RPS12, RPS19, RPS20, RPS21, RPS23, RPS24, RPS25, S100A13, SERPINE1, SRSF7, TCEAL9, TM7SF2, TMEM120A, TMEM91, TPM1, TSLIG1, TSTD1, TYRO3, WDR45

Column: Table1.XLSX-Most_spliced-Unnamed_9
Caption: Click here for additional data file
Genes (13): ADAM15, CIRBP, DMKN, DRC12, HNRNPA2B1, LCN12, MYL6, NFATC4, RNF181, RPL32, RPS12, RPS24, UBA52

Column: Table1.XLSX-Most_spliced-Unnamed_11
Caption: Click here for additional data file
Genes (82): AAAS, ACSM3, ADAM15, BCS1L, C1orf167, CCDC17, CD22, CHEK2, CIRBP, DGKZ, DNHD1, ECHDC2, ELOF1, EPB41L1, EXD3, FAM228B, FHL2, FKBP8, FXYD6-FXYD2, GALT, GOLGB1, GOSR2, GSTO2, HDAC10, HEXD, HNRNPA2B1, LCN12, LGALS3, MFSD8, MRPL24, MYL6, MYO15B, N4BP2L2, NAGK, NCOR2, NDUFB2, NNMT, NOL3, NPRL3, NR4A1, PACRGL, PLA2G5, POLL, POMT1, PPOX, RABGGTA, RARRES2, RBP1, RBPMS, RER1, ROBO3, RPL12, RPL13A, RPL17-C18orf32, RPL18, RPL21, RPL30, RPL41, RPL5, RPS23, RPS28, RPS3, RPS3A, RPS4X, RPS8, SAT2, SERPINE1, SNRPN, SPAG4, SPTAN1, STING1, SYTL4, TAF15, TAFAZZIN, TAGLN, TMEM14B, TMEM8B, TMEM91, TSLIG3C, TYRO3, UBA52, ULK3

Column: Table1.XLSX-Most_spliced-Unnamed_13
Caption: Click here for additional data file
Genes (39): ACD, ADAM15, ANAPC16, CARD19, CCDC74A, CIRBP, DCXR, DMKN, FCGRT, GALT, HNRNPA2B1, IFI27L1, LCN12, LTBP4, METTL26, MFF, MYL6, NDRG2, NDUFB1, NFATC4, PHYHD1, PLA2G5, PREB, RACK1, RBP1, RHBG, RPL11, RPL21, RPL3, RPS12, RPS19, RPS24, RPS25, RPS5, SAT2, SMTN, TMEM91, TPM1, UBA52

Column: Table1.XLSX-ovca_splice_events-gene
Caption: Click here for additional data file
Genes (7): ADAM15, FAS, IRF1, MUTYH, POLL, STAT1, UNG
